Paper: PMC9587226 (part 1 of 3)
Gene lists read by software from the paper's tables and supplementary files (Rummagene). Names were converted to human gene symbols, whatever the organism studied; row order is not kept.

Column: 41467_2022_33806_MOESM8_ESM.xlsx-Cosmc-Gene
Caption: proteins. For these two sources we were able to perform relative MS1-based quantification of 9**5**  Supplementary Dataset 5
Genes (36): ADAMTS1, AGRN, APP, CD44, CDH13, CDH3, COL12A1, CSF2, DAG1, DKK1, ECM1, EFNB1, FBLN1, FGFBP1, FN1, HEG1, HSPG2, HYOU1, JAG1, LAMC2, LAMP1, LDLR, LRP1, NUCB1, PLAU, PLTP, PRKCSH, QSOX1, SDC1, SDC4, SERPINE1, SERPINE2, TFRC, TGOLN2, VCAN, VWA1

Column: 41467_2022_33806_MOESM8_ESM.xlsx-WT-Gene
Caption: proteins. For these two sources we were able to perform relative MS1-based quantification of 9**5**  Supplementary Dataset 5
Genes (10): CDH3, FLRT2, FN1, GOLM1, HSPG2, HYOU1, LAMC2, LDLR, NUCB1, PRKCSH

Column: 41467_2022_33806_MOESM6_ESM.xlsx-GlycanPatches_NTERT-1-Gene; 41467_2022_33806_MOESM6_ESM.xlsx-GlycanPatches_NTERT-1-Patch_ID; 41467_2022_33806_MOESM6_ESM.xlsx-GlycanPatch_Comparison-Unnamed_1
Caption: O-glycosylation sites within a stretch of 25 amino acids (Fig. 4a and Supplementary Data **3**)  Supplementary Dataset 3
Genes (68): ABI3BP, AGRN, APP, B4GALT4, C5orf15, CD164, CD320, CD44, CD68, COL17A1, CPD, DAG1, DCBLD1, DCBLD2, EFNB1, ENDOD1, ERP44, F11R, FGFBP1, FLRT3, FN1, FXYD5, GALNT5, GINM1, GLCE, GNPTAB, GOLIM4, GOLM1, GPC1, GPR108, HEG1, HSPA5, HYOU1, IGFBP7, LACRT, LAMP1, LAMP2, LDLR, LRP11, LRP8, LRRC8D, LYPD3, LYSMD3, MANEA, MIA3, MMP14, MXRA5, NRP1, NSG1, NUCB1, PDPN, PNPLA6, PTHLH, PTPRZ1, QSOX1, SDC1, SEL1L, SERPINB2, SLC39A6, SLC9A1, SPINT2, ST6GALNAC2, TGOLN2, TM2D3, TNFRSF21, TPST1, TXNDC5, XYLT1

Column: 41467_2022_Article_33806.nxml--Protein
Caption: of the sites were highly occupied (ratio between glycosylated and non-glycosylated peptide >0.75), while **1**  Relative O-glycan site occupancies in proteins from N/TERT-1 COSMC knockout cells±SDCDH3NUCB1JAG1PLAULDLRCD44AGRNAPPECM1FN1
Genes (10): AGRN, APP, CD44, CDH3, ECM1, FN1, JAG1, LDLR, NUCB1, PLAU

Column: 41467_2022_33806_MOESM9_ESM.xlsx-Glycoproteins_Overview-Gene
Caption: decade, exemplified by the various studies reporting thousands of O-glycosylation sites in various cell systems**6**  Supplementary Dataset 6
Genes (2484): A1BG, A2M, A2ML1, A4GALT, ABCA12, ABCA2, ABCA7, ABCB11, ABCB8, ABCC9, ABCG2, ABI3BP, ABTB1, ACACB, ACAD9, ACAN, ACAP3, ACER3, ACLY, ACOT1, ACOT9, ACP2, ACSL3, ACTN1, ACTR5, ACVRL1, ADAM10, ADAM11, ADAM15, ADAM19, ADAM2, ADAM23, ADAM9, ADAMTS1, ADAMTS12, ADAMTS13, ADAMTS14, ADAMTS19, ADAMTS2, ADAMTS20, ADAMTS3, ADAMTS4, ADAMTS5, ADAMTS7, ADAMTS8, ADAMTS9, ADAMTSL1, ADAMTSL2, ADAMTSL3, ADAMTSL4, ADAMTSL5, ADARB1, ADCY8, ADD1, ADGRA2, ADGRB2, ADGRE2, ADGRE5, ADGRF4, ADGRF5, ADGRG1, ADGRG2, ADGRL1, ADGRL2, ADGRL3, ADIPOQ, ADIRF, ADM, AEBP1, AFF1, AFF3, AFF4, AFP, AGA, AGFG1, AGFG2, AGR2, AGRN, AGT, AHCYL1, AHNAK2, AHSG, AIFM1, AJM1, AKAP1, ALB, ALCAM, ALDH16A1, ALDH1A1, ALG9, ALK, ALKAL1, ALPG, ALPK3, ALPP, AMBP, AMER2, AMFR, AMH, AMMECR1L, ANAPC5, ANGPT1, ANGPT2, ANGPTL2, ANGPTL3, ANGPTL4, ANGPTL6, ANGPTL8, ANK2, ANKRD16, ANKRD24, ANKS1B, ANOS1, ANPEP, ANTXR2, ANXA1, ANXA2, AOC1, AOC3, AP2A1, AP3D1, APC, APC2, APCS, APLP1, APLP2, APMAP, APOA1, APOA2, APOA4, APOA5, APOB, APOC2, APOC3, APOE, APOF, APOH, APOL1, APP, ARB2A, AREG, ARF4, ARF6, ARFGAP1, ARFIP2, ARHGAP1, ARHGAP18, ARHGAP19, ARHGAP22, ARHGEF11, ARHGEF18, ARHGEF19, ARHGEF2, ARID3A, ARID4A, ARL1, ARL3, ARMH4, ARPP19, ARSA, ARSG, ARSJ, ART3, ARTN, ASAH2, ASGR1, ASGR2, ASMTL, ASPH, ASPN, ASPSCR1, ASRGL1, ASXL1, ASXL2, ATF1, ATF6, ATF6B, ATG4D, ATOH1, ATOSA, ATP13A1, ATP13A3, ATP13A4, ATP1B1, ATP1B3, ATP5MC1, ATP6AP1, ATP8B4, ATRAID, ATRN, ATXN1L, ATXN2L, AUP1, AXL, B2M, B3GALNT1, B3GALNT2, B3GALT6, B3GAT3, B3GNT2, B3GNT7, B3GNT8, B3GNT9, B4GALNT3, B4GALNT4, B4GALT1, B4GALT2, B4GALT3, B4GALT4, B4GALT5, B4GALT6, B4GALT7, B4GAT1, BABAM2, BACE2, BAD, BAG3, BAG6, BAIAP3, BAMBI, BASP1, BAZ2A, BBIP1, BCAM, BCAN, BCAP29, BCAR1, BCL2L13, BCL9L, BDP1, BEND4, BEST2, BET1, BGN, BLM, BLTP1, BLTP2, BMP1, BMP2, BMP2K, BMP3, BMP6, BMP7, BMPR1A, BMPR1B, BMPR2, BNIP5, BOC, BOLA2, BPI, BPNT2, BPTF, BRF2, BROX, BSG, BST2, BTBD9, BTC, BTN2A1, C11orf24, C11orf91, C14orf93, C16orf54, C16orf89, C17orf100, C18orf32, C19orf33, C1GALT1, C1QA, C1QL3, C1QTNF1, C1QTNF2, C1QTNF5, C1RL, C1orf159, C1orf210, C1orf54, C1orf56, C2, C2orf66, C3, C3AR1, C4A, C4B, C4BPA, C4BPB, C5, C5orf15, C6orf120, C6orf15, C7, C8G, C9, CA9, CABIN1, CACNA1S, CADM1, CADM3, CALCA, CALCB, CALCRL, CALD1, CALR, CALU, CALY, CAMP, CAMSAP1, CAMSAP3, CANT1, CANX, CAPNS1, CARHSP1, CARM1, CARS1, CARS2, CASD1, CASP8AP2, CASZ1, CATSPERE, CBLN1, CBS, CBX4, CC2D1A, CCBE1, CCDC112, CCDC126, CCDC13, CCDC134, CCDC144A, CCDC198, CCDC40, CCDC47, CCDC63, CCDC7, CCDC8, CCDC80, CCDC81, CCDC9, CCL14, CCN1, CCN2, CCN3, CCN4, CCNJL, CCR4, CCR7, CD14, CD151, CD163, CD164, CD164L2, CD1B, CD248, CD27, CD276, CD300E, CD300LF, CD300LG, CD320, CD33, CD34, CD36, CD38, CD3D, CD3E, CD40, CD44, CD46, CD5, CD55, CD59, CD5L, CD68, CD70, CD74, CD81, CD84, CD8A, CD9, CD93, CD99, CD99L2, CDC42, CDC42BPA, CDC50A, CDCA3, CDCP1, CDH1, CDH13, CDH16, CDH20, CDH3, CDH4, CDH5, CDH7, CDHR1, CDHR5, CDK12, CDK18, CDK2AP2, CDON, CDSN, CDV3, CEACAM1, CEACAM6, CEL, CELSR1, CELSR2, CEMIP, CENPF, CEP164, CEP295, CEP78, CEP85, CETP, CFAP100, CFAP263, CFB, CFDP1, CFHR5, CGA, CGNL1, CGREF1, CHADL, CHD1, CHD9, CHGA, CHGB, CHIT1, CHKB, CHODL, CHORDC1, CHPF, CHPF2, CHRDL2, CHRM3, CHST10, CHST11, CHST12, CHST13, CHST14, CHST15, CHST2, CHST3, CHST6, CHST8, CHST9, CHSY1, CHSY3, CILP, CILP2, CKAP4, CLASRP, CLCA2, CLCC1, CLDN5, CLDN6, CLEC11A, CLEC14A, CLEC18A, CLEC2B, CLEC7A, CLGN, CLK2, CLN3, CLPTM1, CLPTM1L, CLSTN1, CLSTN3, CLTRN, CLU, CMKLR1, CMPK2, CNDP1, CNGB1, CNNM1, CNNM2, CNOT9, CNPY2, CNPY3, CNTFR, CNTLN, CNTN1, CNTNAP2, CNTNAP3, CNTNAP3B, CNTRL, COBLL1, COCH, COG5, COL11A1, COL12A1, COL14A1, COL15A1, COL16A1, COL17A1, COL18A1, COL19A1, COL1A1, COL1A2, COL21A1, COL22A1, COL24A1, COL26A1, COL27A1, COL28A1, COL2A1, COL3A1, COL4A1, COL4A2, COL4A5, COL5A1, COL5A2, COL5A3, COL6A1, COL6A2, COL6A3, COL7A1, COL8A1, COL8A2, COL9A3, COLEC10, COLEC12, COLGALT1, COPS4, CORO1A, COX18, COXFA4L3, CP, CPA3, CPAMD8, CPB2, CPD, CPE, CPED1, CPLANE1, CPN2, CPSF1, CPXM1, CPXM2, CR1L, CRB2, CREB1, CREB3L1, CREB3L2, CREB3L3, CREB3L4, CREG2, CRELD1, CRELD2, CRIM1, CRISP3, CRISPLD1, CRISPLD2, CRKL, CRLF1, CRTAC1, CRTAM, CRTC3, CRY1, CRYBG1, CSF1, CSF2, CSGALNACT1, CSGALNACT2, CSPG4, CSPG5, CSRNP3, CSRP1, CST3, CSTF1, CTC1, CTNND2, CTNS, CTSC, CTSD, CTSV, CTSW, CTTN, CUBN, CUEDC2, CUL5, CUTA, CWC22, CWF19L1, CX3CL1, CXCL16, CXCL17, CYB5D2, CYP27A1, CYRIB, DAG1, DBN1, DBP, DBT, DCAF7, DCBLD1, DCBLD2, DCD, DCHS1, DCLK3, DCSTAMP, DDN, DDOST, DDR1, DDX17, DDX3X, DDX6, DENND5A, DEPDC5, DGCR2, DGKH, DHTKD1, DHX9, DIP2A, DIP2C, DIPK1A, DIPK1B, DKC1, DKK1, DKK2, DKK3, DKK4, DLEC1, DLG1, DLG5, DLGAP5, DLK1, DLK2, DMBT1, DMKN, DMP1, DMTN, DNAAF5, DNAH11, DNAH12, DNAH5, DNAH9, DNAJB11, DNAJB9, DNAJC1, DNAJC15, DNAJC3, DNER, DNTT, DPEP1, DPEP2, DPM3, DPP9, DPYSL2, DRAXIN, DSC2, DSC3, DSCAM, DSE, DSEL, DSG2, DSG3, DSG4, DSP, DST, DTNA, DTNBP1, DTX4, DUT, DYM, DYNC2H1, EBAG9, EBP, ECE1, ECM1, ECM2, ECSCR, EDA2R, EDAR, EDC4, EDEM1, EDIL3, EDN1, EDN2, EDNRA, EEF1A1, EFCAB14, EFEMP1, EFNA1, EFNA3, EFNB1, EFNB2, EFNB3, EGF, EGFL7, EGFLAM, EGFR, EIF2AK3, EIF3A, EIF3G, EIF4EBP1, EIF4EBP2, EIF4G1, EIF4H, EIF6, ELK4, ELN, ELOA2, ELOB, EMB, EMC1, EMC10, EMC7, EMCN, EMD, EME1, EMILIN1, EMILIN2, EMILIN3, EML4, EMSY, EMX1, ENDOD1, ENG, ENO1, ENPEP, ENPP5, ENSA, ENTPD4, ENTPD6, ENTPD7, ENTREP3, EP300, EP400, EPB41, EPB41L2, EPCAM, EPHA1, EPHA2, EPHA6, EPHB3, EPHB4, EPHB6, EPM2A, EPN1, EPN2, EPS8, ERAP1, ERAP2, ERBB2, ERCC5, EREG, ERFE, ERGIC1, ERGIC2, ERGIC3, ERLEC1, ERLIN1, ERLIN2, ERMARD, ERN1, ERO1A, ERP29, ERP44, ERVMER34-1, ESM1, ESPN, ESYT1, ETNPPL, EVI2A, EVI2B, EWSR1, EXOC3L4, EXT1, EXT2, EXTL2, EXTL3, EYA3, F10, F11R, F12, F13A1, F13B, F2, F2RL1, F3, F5, F8, F9, FAM111B, FAM114A1, FAM120C, FAM174A, FAM174B, FAM174C, FAM199X, FAM20A, FAM20C, FAM3A, FAM3C, FAM3D, FAM47C, FAM78A, FANCA, FAP, FAR1, FAS, FAT1, FAT2, FAT3, FAT4, FBLN1, FBLN2, FBLN5, FBLN7, FBN1, FBN2, FBXO47, FCAMR, FCER2, FCGBP, FCGRT, FCMR, FCRLA, FER1L5, FETUB, FGA, FGB, FGF19, FGFBP1, FGFBP2, FGFBP3, FGFR2, FGFR3, FGFR4, FGG, FGL2, FHOD1, FICD, FIGLA, FJX1, FKBP10, FKBP11, FKBP4, FKRP, FKTN, FLNA, FLRT2, FLRT3, FLT3LG, FMOD, FN1, FNDC1, FNDC10, FNDC3A, FNIP1, FOXF2, FOXG1, FOXK1, FOXK2, FOXRED2, FRAS1, FREM1, FREM2, FRK, FRMPD1, FRRS1, FRRS1L, FSCN2, FSIP2, FST, FSTL1, FSTL4, FUOM, FURIN, FUS, FUT1, FUT3, FUT4, FUT6, FUT8, FXYD3, FXYD5, FZD1, FZD2, FZD3, FZD5, FZD6, FZD7, FZD9, GAA, GABPA, GAK, GAL, GAL3ST1, GAL3ST4, GALNT1, GALNT10, GALNT11, GALNT12, GALNT14, GALNT15, GALNT16, GALNT18, GALNT2, GALNT3, GALNT4, GALNT5, GALNT6, GALNT7, GANAB, GAPDH, GAS1, GAS6, GASK1A, GASK1B, GAST, GATA3, GATAD2A, GBGT1, GCNT1, GCNT2, GCNT4, GDF11, GDF15, GDF6, GDF7, GDI1, GEMIN7, GFRA1, GFRA2, GFRA3, GGA3, GGCX, GGH, GGT1, GGT5, GHR, GINM1, GIP, GLA, GLB1, GLCE, GLG1, GLI2, GLT8D1, GLTPD2, GM2A, GMEB1, GMNN, GNAS, GNPTAB, GNPTG, GNS, GOLGA6A, GOLIM4, GOLM1, GOLM2, GORASP2, GP1BA, GP1BB, GP5, GP6, GP9, GPA33, GPC1, GPC2, GPC3, GPC4, GPC6, GPNMB, GPR107, GPR108, GPR157, GPR180, GPR35, GPR37, GPR39, GPR63, GPRC5A, GPX8, GRAMD1B, GRAMD2B, GREB1L, GREM1, GRIA1, GRIN2A, GRN, GRSF1, GRWD1, GSN, GSX2, GUCY1A2, GUSB, GXYLT1, GXYLT2, GYG1, GYPA, GYPB, GYPC, H1-7, HABP2, HADH, HAGH, HAUS5, HAVCR1, HAVCR2, HBB, HBEGF, HCFC1, HCLS1, HCN3, HDAC5, HDX, HEATR5B, HEG1, HEPH, HEPHL1, HES1, HES3, HEXA, HEXB, HFE, HGFAC, HHIP, HILPDA, HIP1R, HKDC1, HLA-B, HLA-C, HLA-DRB1, HLA-DRB3, HLA-E, HLA-F, HLTF, HMCES, HMCN2, HNRNPA2B1, HNRNPA3, HNRNPC, HNRNPH2, HNRNPK, HNRNPM, HNRNPU, HOXD11, HOXD13, HP, HPX, HRC, HRG, HRNR, HS2ST1, HS3ST3A1, HS3ST3B1, HS6ST1, HS6ST2, HS6ST3, HSP90B1, HSPA13, HSPA1B, HSPA1L, HSPA2, HSPA5, HSPA6, HSPA8, HSPG2, HTR1B, HTRA1, HTRA2, HTRA3, HUNK, HYAL2, HYOU1, ICAM1, ICAM2, ICAM3, ICAM4, IER3, IFI6, IFNGR2, IGDCC3, IGF1R, IGF2, IGF2R, IGFALS, IGFBP1, IGFBP2, IGFBP3, IGFBP4, IGFBP5, IGFBP6, IGFBP7, IGFBPL1, IGFN1, IGLL1, IGSF10, IGSF22, IGSF8, IGSF9B, IK, IKBIP, IL11RA, IL12RB1, IL15RA, IL17B, IL18BP, IL18R1, IL27RA, IL2RG, IL6R, IL6ST, ILF3, IMPG2, INAFM1, INAVA, INF2, INHBA, INHBB, INHBE, INO80B, INSL4, INSR, INTS13, INTS5, INTS6, IQCE, IQCH, IRF2BP1, IRGQ, IRX6, ISLR, ISM1, ISM2, ITGA2, ITGA2B, ITGA3, ITGA4, ITGA5, ITGA6, ITGAV, ITGAX, ITGB1, ITGB3, ITGB4, ITGB5, ITGB6, ITIH1, ITIH2, ITIH3, ITIH4, ITIH5, ITM2A, ITM2B, ITPR2, JAG1, JAM3, JAML, JCHAIN, JMJD1C, JPT1, JPT2, JTB, KCMF1, KCNE4, KCNG2, KCNQ5, KCP, KCTD3, KDR, KIAA0319, KIAA0319L, KIAA0930, KIAA1549, KIAA1549L, KIAA2013, KIF12, KIF14, KIF20B, KIR2DL4, KIR3DL2, KIRREL1, KIRREL2, KITLG, KL, KLC2, KMT2B, KNG1, KPNB1, KRIT1, KRT10, KRT18, KRT2, KRT3, KRT37, KRT5, KRT6B, KRT8, KRT9, KRTDAP, KTN1, L1CAM, LACRT, LAD1, LAIR1, LAMA2, LAMA3, LAMA4, LAMA5, LAMB1, LAMB2, LAMB3, LAMC1, LAMC2, LAMP1, LAMP2, LAMP3, LARGE1, LARGE2, LAS1L, LASP1, LAT, LATS2, LAYN, LCAT, LDHB, LDHD, LDLR, LDLRAD4, LEAP2, LFNG, LGALS3BP, LGALS8, LIFR, LILRB2, LILRB3, LILRB4, LILRB5, LIMK2, LIPG, LMAN1, LMAN2, LMBRD2, LMLN, LMNA, LMOD2, LNPEP, LNPK, LOX, LOXL1, LPA, LPCAT4, LPP, LRFN1, LRFN2, LRFN3, LRFN4, LRG1, LRIG1, LRP1, LRP10, LRP11, LRP12, LRP1B, LRP2, LRP4, LRP8, LRPAP1, LRRC1, LRRC15, LRRC17, LRRC37A, LRRC37A2, LRRC37A3, LRRC43, LRRC47, LRRC4B, LRRC70, LRRC8A, LRRC8B, LRRC8C, LRRC8D, LRRFIP2, LRRN1, LRRN4, LRSAM1, LSR, LTBP1, LTBP2, LTBP3, LTBP4, LTBR, LUM, LUZP2, LY6E, LY75, LY9, LYPD3, LYPD6, LYPD6B, LYSMD3, LYSMD4, LYST, LYVE1, LYZ, LZTS2, M6PR, MACF1, MACO1, MACROD1, MAGEB10, MAGED2, MAGI3, MAMDC2, MAN1A1, MAN1A2, MAN1B1, MAN1C1, MAN2A1, MAN2A2, MAN2B1, MAN2B2, MANBA, MANBAL, MANEA, MANEAL, MANF, MANSC1, MANSC4, MAP2K2, MAP2K4, MAP2K7, MAP4, MAPK10, MAPK1IP1L, MAPKAPK2, MARCKS, MARCKSL1, MATK, MATN2, MATN3, MAVS, MAZ, MBNL1, MBTPS1, MCAM, MCFD2, MCTP2, MDK, MED15, MED23, MEF2D, MEGF6, MEGF8, MEGF9, MEIOC, MEPE, MERTK, MESD, MET, METRN, METRNL, METTL21C, METTL24, METTL3, MEX3C, MFAP2, MFAP5, MFHAS1, MFNG, MFSD12, MFSD2B, MFSD6, MGA, MGAM, MGAT1, MGAT2, MGAT3, MGAT4A, MGAT4B, MGAT5, MIA2, MIA3, MICALL1, MICB, MIEF1, MIF, MINDY4B, MINPP1, MIS18A, MLEC, MLKL, MLLT10, MME, MMP1, MMP10, MMP11, MMP14, MMP15, MMP16, MMP19, MMP2, MMP25, MMP28, MMP3, MMRN1, MMRN2, MNT, MOGS, MOK, MORC1, MOXD1, MPEG1, MPIG6B, MPL, MPP1, MPPE1, MPV17L, MPV17L2, MRC1, MRC2, MRI1, MRPL11, MSANTD2, MSLN, MSMP, MST1, MST1R, MSX2, MTDH, MTHFD1L, MTTP, MUC1, MUC13, MUC15, MUC16, MUC17, MUC19, MUC20, MUC4, MUC5AC, MUC5B, MX1, MXRA5, MXRA8, MYADM, MYBBP1A, MYBPC1, MYDGF, MYEF2, MYH2, MYO18A, MYO1E, MYO7A, MYOC, MYOM2, MYRF, MYT1L, MZB1, MZF1, N4BP3, NAF1, NAGPA, NASP, NAT10, NAXE, NBL1, NCAM1, NCAN, NCEH1, NCKAP5, NCLN, NCOA2, NCOR1, NCOR2, NCR3LG1, NDRG1, NDST1, NDST2, NDUFA3, NDUFAF7, NDUFB11, NDUFB5, NECTIN1, NECTIN2, NECTIN3, NECTIN4, NEK9, NELFA, NENF, NEO1, NEU1, NFASC, NFATC2IP, NFE2L1, NFE2L2, NFKBIL1, NFRKB, NGF, NGFR, NHERF1, NHLRC3, NICOL1, NID1, NID2, NIFK, NIPA1, NIPAL3, NLGN1, NLGN2, NLGN4X, NLRX1, NMB, NMU, NOG, NOLC1, NOMO2, NOP56, NOP58, NOS3, NOTCH1, NOTCH2, NOTCH2NLA, NOTCH4, NOTUM, NOXRED1, NPC1, NPC2, NPDC1, NPNT, NPPA, NPPB, NPPC, NPTX1, NPTXR, NPW, NPY, NR2E3, NRCAM, NRF1, NRG1, NRG2, NRG3, NRN1, NRP1, NRP2, NRROS, NRXN2, NRXN3, NSDHL, NSFL1C, NSG1, NT5E, NTM, NTN1, NTN3, NTNG1, NTSR1, NUCB1, NUCB2, NUCLEOLIN, NUP153, NUP210, NUP210L, NUP214, NUP50, NUP62, NUP98, NUSAP1, NUTM2F, NUTM2G, NXPE3, OAF, ODAPH, OGA, OGFOD3, OLFML2A, OLFML2B, OLFML3, OPCML, OPN3, OR2G6, ORAI3, OS9, OSBPL6, OSBPL7, OSCAR, OSM, OSTN, OXR1, OXSR1, P2RY13, P3H1, P3H2, P3H3, P4HA1, P4HA2, P4HB, P4HTM, PABPN1, PAG1, PAGE5, PAK2, PAK4, PALM2AKAP2, PAM, PANK3, PAPLN, PAPPA, PARM1, PARP1, PARP16, PARP4, PARP8, PARPBP, PCBP1, PCBP2, PCDH1, PCDH11X, PCDH12, PCDH17, PCDH9, PCDHB10, PCDHB11, PCDHB12, PCDHB14, PCDHB15, PCDHB16, PCDHB2, PCDHB3, PCDHB4, PCDHB7, PCDHB8, PCDHB9, PCDHGA12, PCDHGB1, PCDHGC3, PCNP, PCNT, PCOLCE, PCOLCE2, PCSK1, PCSK1N, PCSK6, PCSK7, PCSK9, PDCD1LG2, PDCD6IP, PDE4DIP, PDE6A, PDGFA, PDGFB, PDGFD, PDIA3, PDIA4, PDIA5, PDIA6, PDLIM1, PDLIM2, PDLIM5, PDLIM7, PDPN, PEAR1, PERM1, PEX13, PEX14, PF4, PGAP4, PGAP6, PGLYRP2, PHACTR2, PHF21A, PHLPP1, PHRF1, PI16, PI3, PIEZO1, PIGK, PIGO, PIGT, PIGX, PIK3C3, PIK3IP1, PILRA, PIP4K2C, PITHD1, PITPNC1, PKDCC, PKM, PLA2G2A, PLA2G3, PLA2G4F, PLAC9, PLAT, PLAU, PLAUR, PLB1, PLCG1, PLCH2, PLCXD1, PLD3, PLD4, PLEK2, PLG, PLGLB1, PLIN3, PLIN4, PLOD1, PLOD2, PLOD3, PLP2, PLRG1, PLTP, PLVAP, PLXDC1, PLXDC2, PLXNA1, PLXNA2, PLXNA3, PLXNA4, PLXNB1, PLXNB2, PMP22, PNCK, PNPLA6, PNRC1, PODXL, PODXL2, POF1B, POFUT3, POFUT4, POGLUT3, POLE2, POMC, POMGNT1, POMGNT2, POSTN, POU4F2, PPARA, PPBP, PPIB, PPIP5K2, PPL, PPM1F, PPM1G, PPM1L, PPP1R17, PPP1R1B, PPP1R3F, PPP3CC, PPP6R3, PRAP1, PRB1, PRCP, PRDX1, PRDX4, PRELP, PRG2, PRG3, PRG4, PRICKLE1, PRKAR1B, PRKCSH, PRND, PRNP, PROC, PROCR, PROM1, PROM2, PROS1, PRRC2C, PRRG1, PRRG4, PRRT3, PRRT4, PRSS12, PRSS23, PRSS36, PRSS57, PRSS8, PSAP, PSAPL1, PSG11, PSG4, PTBP1, PTCRA, PTGFRN, PTGS2, PTH1R, PTHLH, PTK7, PTPN11, PTPN12, PTPN14, PTPN23, PTPRA, PTPRC, PTPRD, PTPRF, PTPRG, PTPRJ, PTPRM, PTPRN, PTPRN2, PTPRS, PTPRZ1, PTTG1IP, PTX3, PUF60, PUS10, PVR, PVRIG, PWWP2A, PXDN, PXYLP1, PYM1, PYROXD2, QPCT, QPCTL, QSER1, QSOX1, QSOX2, RAB11FIP4, RAB14, RAB1A, RAB29, RAB5C, RABEP2, RABGAP1, RABGAP1L, RABGGTA, RAD23A, RAD23B, RAD54B, RADIL, RAET1G, RAET1L, RALGAPA1, RALGAPB, RALGPS2, RALY, RANBP17, RARRES2, RASAL2, RASSF2, RASSF4, RBBP6, RBCK1, RBM12, RBM27, RBM44, RBP4, RC3H2, RCE1, RCN1, RCN2, RCN3, RECK, RELL1, RELN, RELT, RETREG2, RFNG, RGMA, RGMB, RHBDD2, RHCG, RIMS1, RIN3, RMDN3, RNASET2, RNF128, RNF166, RNF182, RNF187, RNF223, ROBO1, ROBO2, ROBO3, ROBO4, ROR1, ROR2, RPL21, RPL24, RPL8, RPLP2, RPN1, RPN2, RPRD2, RPRM, RPS2, RPS6, RPSA, RRBP1, RRP1B, RTBDN, RTN4, RTN4R, RTN4RL1, RTN4RL2, RUSC1, RUSC2, RWDD2B, RXYLT1, RYK, RYR2, RYR3, S100A9, S1PR1, S1PR4, SAFB2, SAMD4A, SAMD9L, SAP130, SBSN, SCAMP3, SCAP, SCARA3, SCARB1, SCARF1, SCG3, SCGB3A1, SCML1, SCML2, SCPEP1, SCRIB, SCT, SDC1, SDC2, SDC3, SDC4, SDF2L1, SDF4, SDK1, SDK2, SEC14L1, SEC16A, SEC23A, SEC24B, SEC24D, SEC31A, SEC61B, SEL1L, SEL1L2, SEL1L3, SELENOP, SELENOS, SELENOT, SELP, SELPLG, SEMA3B, SEMA3F, SEMA4A, SEMA4B, SEMA4C, SEMA4D, SEMA6A, SEMA6B, SEMA6D, SEMA7A, SEPHS1, SERINC3, SERPINA1, SERPINA11, SERPINA2, SERPINA3, SERPINA5, SERPINA6, SERPINA7, SERPINB10, SERPINB2, SERPINB7, SERPINC1, SERPIND1, SERPINE1, SERPINE2, SERPINF1, SERPINF2, SERPING1, SERPINH1, SETBP1, SEZ6, SEZ6L, SEZ6L2, SF1, SF3B1, SFI1, SFMBT2, SFRP1, SFTPD, SGCE, SGCZ, SH3BP4, SH3GLB2, SHBG, SHC2, SHISA5, SHISA8, SHISA9, SHMT1, SHOX2, SHROOM2, SHROOM3, SI, SIGLEC10, SIL1, SIPA1L1, SIRT4, SKI, SLAMF6, SLC10A3, SLC13A3, SLC16A2, SLC19A1, SLC1A1, SLC1A5, SLC22A17, SLC22A2, SLC22A23, SLC25A17, SLC25A43, SLC27A3, SLC29A1, SLC2A10, SLC2A12, SLC2A2, SLC30A1, SLC30A10, SLC30A6, SLC30A9, SLC35B2, SLC35E1, SLC37A1, SLC38A10, SLC38A4, SLC38A5, SLC38A7, SLC39A1, SLC39A10, SLC39A13, SLC39A5, SLC39A6, SLC39A9, SLC3A2, SLC44A1, SLC4A11, SLC4A2, SLC52A2, SLC52A3, SLC5A1, SLC5A11, SLC5A2, SLC5A6, SLC5A8, SLC5A9, SLC61A1, SLC9A1, SLC9A2, SLC9B1, SLC9D1, SLCO4C1, SLIT1, SLIT2, SLIT3, SLITRK4, SLITRK5, SLITRK6, SLTM, SMAGP, SMAP2, SMC5, SMIM3, SMO, SMOC1, SMOC2, SMURF2, SNAP29, SNCA, SNED1, SNRNP70, SOD3, SORBS3, SORCS2, SORL1, SOSTDC1, SOX6, SP3, SPAG4, SPARC, SPARCL1, SPAST, SPATA2, SPDYE2, SPEM1, SPEN, SPESP1, SPHK2, SPINK5, SPINT1, SPINT2, SPN, SPOCK1, SPOCK2, SPOCK3, SPON1, SPON2, SPP1, SPPL3, SPRING1, SPRR1A, SPRR1B, SPRR2D, SPRR3, SPTBN1, SPTLC2, SQSTM1, SRC, SRCAP, SREBF1, SRGN, SRPK1, SRPRB, SRPX, SRPX2, SRRT, SS18, SSC4D, SSC5D, SSR1, SSR2, ST14, ST3GAL1, ST3GAL2, ST3GAL3, ST3GAL4, ST6GAL1, ST6GAL2, ST6GALNAC1, ST6GALNAC2, ST6GALNAC3, ST6GALNAC4, ST8SIA4, ST8SIA6, STAB1, STARD10, STAU1, STC1, STC2, STIM1, STIM2, STIMATE, STIP1, STK26, STRC, STUB1, SUCO, SUGCT, SULF2, SUMF2, SUN1, SUN2, SUPT5H, SURF6, SUSD2, SUSD5, SUSD6, SVEP1, SYAP1, SYCE3, SYNE1, SYNE3, SYNGR2, SYPL1, SYT1, SZRD1, TACC2, TACO1, TACSTD2, TAF1, TAF1C, TAOK3, TAPBP, TAPBPL, TARBP1, TAS2R40, TASL, TAX1BP1, TBC1D10A, TBC1D2, TBCB, TCF23, TCF3, TCOF1, TCTN2, TCTN3, TDRD12, TDRD15, TEF, TEKT2, TENM2, TENM3, TENM4, TES, TET2, TEX264, TEX36, TF, TFF1, TFG, TFPI, TFRC, TGFB1, TGFB3, TGFBI, TGFBR1, TGFBR2, TGFBR3, TGFBRAP1, TGOLN2, THBS1, THBS2, THBS3, THBS4, THPO, THSD1, THSD4, THSD7A, THUMPD1, TIAM1, TICAM2, TIGD5, TIMM17B, TIMM21, TIMP3, TINAG, TJAP1, TKFC, TLL2, TM2D2, TM2D3, TM9SF1, TM9SF2, TM9SF4, TMCC1, TMED10, TMED2, TMED3, TMED4, TMED5, TMED7, TMED9, TMEFF2, TMEM106B, TMEM108, TMEM123, TMEM131, TMEM131L, TMEM132A, TMEM132C, TMEM132E, TMEM154, TMEM161A, TMEM165, TMEM168, TMEM17, TMEM176A, TMEM184B, TMEM200A, TMEM201, TMEM230, TMEM238, TMEM248, TMEM26, TMEM263, TMEM44, TMEM59, TMEM87A, TMIGD2, TMPRSS12, TMPRSS13, TMSB10, TMSB4X, TMTC3, TMUB1, TMX1, TMX3, TMX4, TNC, TNFRSF10A, TNFRSF10B, TNFRSF10C, TNFRSF10D, TNFRSF13C, TNFRSF14, TNFRSF1B, TNFRSF21, TNFRSF4, TNFRSF6B, TNFRSF8, TNFSF10, TNFSF12, TNFSF9, TNKS, TNN, TNNI1, TNRC6B, TNS1, TNXB, TOMM40, TOMM70, TOMT, TOP6BL, TOR1AIP2, TOR1B, TOR3A, TP53BP1, TP53I13, TPBG, TPD52, TPD52L1, TPD52L2, TPP1, TPR, TPRG1, TPST1, TPST2, TPT1, TRABD2B, TRAFD1, TRAT1, TRDN, TREML1, TREML2, TRHDE, TRIL, TRIM36, TRIP12, TRIP6, TRPM3, TRPM7, TRRAP, TRUB2, TSC2, TSC22D2, TSGA10, TSHB, TSKU, TTC13, TTC17, TTC29, TTF2, TTN, TTR, TUBA1A, TUBA1B, TUBA1C, TUBA3E, TUBA4A, TUBB1, TUFM, TULP4, TWSG1, TXNDC11, TXNDC15, TXNDC5, TYMP, TYMS, UBAP2, UBAP2L, UBASH3B, UBN2, UBTD1, UBXN8, UCHL3, UGGT1, UGGT2, ULBP2, ULBP3, UMOD, UNC13C, UNC5B, UNC5C, UPF3A, UPK3A, UPK3B, UPK3BL1, UQCC3, UQCC4, UQCRFS1, USO1, USP19, USP29, USP34, UST, UTRN, UXS1, VAMP1, VASN, VAT1, VAX1, VCAM1, VCAN, VCP, VEGFB, VEGFC, VEZT, VGF, VIM, VIRMA, VIT, VLDLR, VPS4A, VPS8, VSIG4, VSTM2B, VTA1, VTN, VWA1, VWA2, VWA5A, VWCE, VWF, WASF1, WBP2, WDR1, WDR24, WDR74, WDR77, WDR97, WEE1, WFDC2, WIPF2, WIPI2, WLS, WNK1, WNT10A, WNT6, WNT9B, XG, XKR6, XPNPEP3, XRCC1, XXYLT1, XYLT1, XYLT2, YARS2, YES1, YIF1B, YIPF2, YIPF3, ZBTB39, ZC3H13, ZC3H6, ZDHHC16, ZDHHC5, ZDHHC8, ZEB1, ZFAND2B, ZFAND4, ZFP90, ZFPL1, ZFR, ZFTA, ZMIZ1, ZMYM4, ZNF121, ZNF23, ZNF281, ZNF326, ZNF347, ZNF358, ZNF365, ZNF384, ZNF419, ZNF45, ZNF469, ZNF479, ZNF592, ZNF638, ZNF644, ZNF831, ZNF835, ZNF865, ZNF879, ZNF93, ZRANB3, ZSCAN5C, ZSWIM6, ZYX
